Source: Rummagene, which extracts columns of genes from supplementary tables. Genes are given as human symbols even where the study used another organism, and not in the table's order.

Genes (15): C7orf57, CCDC39, CD36, CFAP43, CFAP70, CIMAP1B, EFHB, FAM216B, FMO3, MYLK3, NEK5, ODAD1, SPATA17, VWA3B, ZBBX
Column: main.nxml--Top_15_Human_EZ-Specific_Genes
Caption: EZ, respectively, and 1,223 genes commonly enriched in both species (Figures 1C and 1D). **Table 1**  Three Lists of Genes (Top 15) Enriched in Mouse, Human, and Mouse and Human EZGeneC7orf57VWA3BNEK5CD36EFHBMYLK3CCDC39ODF3BZBBXCCDC114FAM216BCFAP43FMO3CFAP70SPATA17

Genes (1215): ABHD17C, ABI3BP, ABRAXAS1, ACACB, ACTL6A, ACVR2A, ADAM17, ADAMTS6, ADGB, ADGRL2, ADGRV1, AEBP2, AFDN, AFF3, AGBL3, AGO2, AGPAT5, AGR3, AGT, AHCTF1, AJUBA, AK7, AKAP13, AKAP14, AKAP9, AKNA, ALDH7A1, ALG10B, ALMS1, ANKEF1, ANKRD28, ANKRD37, ANKRD54, ANKRD6, ANTXR1, ANTXR2, ANXA1, ANXA4, AOX1, APH1B, ARGLU1, ARHGAP18, ARHGAP21, ARHGAP5, ARHGEF26, ARHGEF28, ARID1B, ARID2, ARL13B, ARL4A, ARL6IP6, ARMC3, ARMC9, ARX, ASF1A, ASXL2, ATF1, ATF7IP, ATL2, ATP10D, ATXN1, ATXN7L1, ATXN7L3B, AXIN2, B3GLCT, B4GALT4, B9D1, BACH2, BAIAP3, BAZ1A, BBIP1, BBOF1, BBOX1, BBS1, BBS10, BBS12, BBS2, BBS4, BBS5, BBS9, BBX, BCAR3, BCL10, BCL2, BCL2L11, BCLAF1, BCOR, BICC1, BLOC1S4, BMP6, BNC2, BPTF, BRD1, BTAF1, BTBD7, BTD, BUD13, C2CD3, CAB39L, CACHD1, CADM1, CAPN7, CAPS2, CAPSL, CASP7, CAT, CBY1, CC2D2A, CCAR2, CCDC117, CCDC138, CCDC141, CCDC146, CCDC157, CCDC17, CCDC181, CCDC186, CCDC30, CCDC34, CCDC39, CCDC40, CCDC66, CCDC81, CCDC88C, CCDC89, CCDC93, CCHCR1, CCN1, CCT6B, CD109, CD36, CD47, CDC14A, CDHR3, CDK12, CDK13, CDK5RAP2, CDK6, CDK7, CDKL2, CDKN2AIP, CDS1, CDYL, CELF1, CELSR1, CENATAC, CENPF, CEP112, CEP120, CEP126, CEP162, CEP164, CEP192, CEP290, CEP41, CEP43, CEP44, CEP57, CEP83, CEP95, CEP97, CETN2, CETN3, CFAP119, CFAP126, CFAP157, CFAP161, CFAP184, CFAP206, CFAP210, CFAP221, CFAP251, CFAP263, CFAP45, CFAP46, CFAP52, CFAP53, CFAP54, CFAP69, CFAP70, CFAP91, CFAP97, CFLAR, CFTR, CHD2, CHEK2, CHIC2, CHL1, CHURC1, CIB1, CIMAP1B, CIMAP3, CIPC, CIRSR, CITED2, CKS1B, CLK1, CLK4, CLPX, CLXN, CMSS1, CMTM4, CNNM3, CNOT1, CNOT6L, CNTRL, COBL, COL1A2, COL5A1, COL5A2, COL5A3, COL6A1, COLEC12, COQ10A, COQ4, CORO2B, CP, CPNE2, CRB1, CREBBP, CREBRF, CREBZF, CRIP1, CRIPT, CRLF1, CRY1, CRYZ, CSAD, CSMD3, CSNK1G1, CSPP1, CSRP2, CSTF3, CTBP2, CTBS, CTDSPL2, CTNNB1, CWC22, CXCL12, CXCR4, CXXC4, CYB561, CYB5D1, CYB5R1, CYP39A1, DALRD3, DAW1, DCAF5, DCBLD2, DCLRE1B, DCP1B, DDIT4L, DDX17, DDX20, DDX3Y, DEK, DENND2A, DENND2B, DENND4C, DEUP1, DHX40, DIAPH3, DIDO1, DLL1, DMD, DNAAF1, DNAAF10, DNAAF11, DNAAF2, DNAAF4, DNAAF5, DNAH1, DNAH11, DNAH12, DNAH2, DNAH5, DNAH6, DNAH9, DNAI3, DNAI4, DNAJC10, DNAJC25, DNAL1, DNALI1, DNPH1, DNTTIP1, DOCK7, DPAGT1, DPF2, DPP7, DPY19L2, DRC1, DRC10, DRC12, DRC2, DRC8, DRC9, DSG2, DSP, DTWD1, DUS4L, DUSP18, DUT, DYDC2, DYNC2H1, DYNC2I1, DYNC2LI1, DYNLRB2, DYNLT2B, DYNLT5, DYRK2, DZIP1, DZIP1L, DZIP3, E2F5, E2F7, EAPP, EFCAB11, EFCAB12, EFCAB6, EFCAB7, EFEMP1, EFHB, EFHC1, EFHC2, EFNB3, ELAC1, ELMOD2, ELOF1, EML1, EMP2, EMSY, ENKD1, ENKUR, ENTPD7, EP300, EPB41L4A, EPC1, EPPK1, ERAP1, ERBB2, ERCC1, ERGIC3, ERI1, ERICH3, ERLIN2, ETAA1, EVA1C, EVI5, EXT1, EYA1, EYA3, EZR, F11R, FABP7, FAM111A, FAM117A, FAM135A, FAM13A, FAM161A, FAM184A, FAM216B, FAM76A, FAM76B, FANCF, FANK1, FARS2, FAS, FAT1, FAT3, FBF1, FBN1, FBXL17, FBXL2, FBXO15, FBXO22, FBXO3, FBXO32, FBXO9, FBXW2, FBXW9, FCF1, FGFR1, FHIP1A, FHL1, FILIP1, FJX1, FLACC1, FLNB, FLNC, FNDC1, FOLR1, FOXA1, FOXJ1, FREM1, FRMD3, FRMD6, FSTL1, FUBP1, FZD1, FZD3, FZD6, FZD7, GABPA, GABPB2, GABRG1, GALC, GAS1, GAS2L1, GEMIN8, GET1, GID8, GKAP1, GLB1L, GLIS3, GLT8D1, GNG12, GOLPH3L, GOT1L1, GPATCH2L, GPBP1, GPC4, GPR135, GPR180, GRAMD2B, GSAP, GSE1, GSTO2, GTF3C4, GTPBP1, GULP1, HACL1, HAGHL, HDGF, HDLBP, HEATR5A, HECW2, HEPH, HERPUD2, HES1, HIBCH, HIC2, HIPK1, HKDC1, HMGB2, HMGN3, HNRNPF, HNRNPU, HNRNPUL1, HOGA1, HOOK1, HOXA2, HOXA3, HOXB3, HP, HPS4, HS3ST3A1, HSBP1, HSPA2, HSPBAP1, HYDIN, ICE2, ID4, IFNLR1, IFT122, IFT172, IFT20, IFT22, IFT25, IFT27, IFT38, IFT43, IFT46, IFT52, IFT54, IFT56, IFT57, IFT74, IFT80, IFT81, IFT88, IGF1R, IGF2BP2, IGFBP5, IK, IKBKB, IKZF2, IKZF4, IL13RA2, ILF3, ING1, INO80C, INO80D, INPP5D, INTS2, INTS6L, INTS8, INTU, INVS, IP6K2, IQCE, IQGAP2, IQUB, IRAK1BP1, IRF2, IRF2BP2, IRF6, IRS1, IRX3, ITGB5, ITGB8, ITPKB, ITPR1, ITSN1, JADE1, JAM2, KANSL1L, KAT6A, KATNA1, KATNAL2, KATNB1, KBTBD4, KBTBD7, KCNJ16, KCNMB2, KCTD1, KCTD18, KDELR3, KDM1B, KDM3A, KDM3B, KDM5B, KDM5C, KIF6, KIF9, KLF5, KLHL13, KLHL26, KLHL29, KLHL41, KLHL7, KLKB1, KMT2A, KMT2E, KRIT1, KY, LATS1, LCA5, LCA5L, LCLAT1, LDLRAD4, LEKR1, LIPT1, LIX1L, LPAR4, LRATD2, LRBA, LRCH1, LRCH3, LRGUK, LRIG3, LRP2BP, LRP6, LRRC1, LRRC10B, LRRC18, LRRC23, LRRC27, LRRC34, LRRC36, LRRC46, LRRC8B, LRRFIP2, LRRIQ3, LRRK2, LSM14A, LTBP3, LUC7L3, LYSMD3, LZTFL1, MAD2L1, MAGI1, MAGI2, MAGOH, MAK, MAMDC2, MANSC1, MAP3K20, MARCHF10, MARCHF6, MARVELD2, MAST4, MAT2A, MBD6, MBTD1, MDC1, MDFIC, MDH1B, MDM2, MED1, MED13L, MED14, MED17, MED25, MED28, MED30, MED31, MEIG1, MEIS2, METTL14, METTL15, METTL25, METTL3, MIB2, MICAL3, MID1, MIMS2, MIPEP, MLF1, MLLT1, MLXIP, MN1, MNS1, MOB1B, MOK, MORN2, MORN3, MORN5, MPDZ, MPHOSPH9, MRE11, MSI2, MSX1, MTA1, MTA3, MTF1, MTM1, MTMR12, MYB, MYCBPAP, MYEF2, MYLIP, MYO10, MYO1B, N4BP2, NAA35, NAA40, NADK2, NAF1, NAT14, NAV2, NAXE, NCOA3, NEBL, NEDD1, NEDD4L, NEK1, NEK11, NEK2, NEK4, NEK5, NELFA, NELFE, NELL2, NEURL1B, NFATC1, NFATC2, NFIA, NFIB, NFIX, NFXL1, NFYB, NHLRC2, NHSL1, NID2, NIM1K, NIN, NINL, NIPBL, NKTR, NME5, NME7, NNAT, NOTCH1, NPAT, NPHP4, NPNT, NPR2, NR1D2, NR2C1, NR2C2, NR2F1, NR2F2, NR4A3, NRBP2, NRF1, NSMCE4A, NSMF, NTN1, NTRK2, NUB1, NUBPL, NUDC, NUMA1, NUP107, NUP153, NUP160, NUP37, NXN, NXT2, OARD1, OBSL1, OCA2, OCEL1, OCLN, ODAD1, ODAD2, ODAD3, ODAD4, ODF2, ODF2L, OFD1, OGT, OMA1, ORAI3, OSBPL3, OTUD1, P2RY1, P4HA2, PACRG, PACRGL, PAF1, PALMD, PAMR1, PAN3, PAPOLA, PARD3, PARD3B, PARD6B, PARD6G, PARP8, PASK, PATZ1, PAWR, PAX6, PAXBP1, PBX1, PCBD2, PCGF5, PCM1, PCMTD2, PCNX4, PDCD4, PDCD6, PDE7A, PDGFC, PDIA4, PDLIM1, PDLIM3, PDSS2, PELI2, PER2, PEX11A, PEX6, PHC1, PHF21A, PHF3, PHIP, PHTF1, PIAS1, PIBF1, PIH1D2, PKD2, PKIG, PLCE1, PLCH1, PLEKHA2, PLEKHA7, PLEKHF2, PLOD2, PLPP5, PLTP, PLXDC2, PLXNB2, PLXNC1, PM20D2, PNISR, PNN, POFUT2, POGLUT3, POLD3, POLI, PON3, POSTN, POU2F1, POU3F2, PPIC, PPIL4, PPIL6, PPOX, PPP1R10, PPP1R16A, PPP1R17, PPP1R36, PPP4R1, PPP4R2, PRDM5, PRICKLE2, PRKD2, PRKG1, PRKRA, PRKX, PROK2, PROM1, PROS1, PRP4K, PRPF38A, PRR29, PSIP1, PSMC3IP, PSPH, PSRC1, PTAR1, PTBP1, PTGR2, PTPN14, PTPN21, PTPRF, PTPRG, PUM2, PURB, PWWP2A, PXYLP1, QSER1, RAB28, RAB36, RAD9A, RALGPS2, RARRES2, RASAL2, RASEF, RASSF9, RBBP4, RBBP6, RBL2, RBM24, RBM5, RBM6, RBM7, RBP1, RCBTB2, REPIN1, REST, REV1, REV3L, RFC5, RFTN1, RFX2, RFX3, RFX4, RFXAP, RGL2, RHOBTB1, RHPN2, RIBC1, RIBC2, RIIAD1, RILPL2, RIMKLB, RIOX2, RMND5A, RNASE4, RNF169, RNF180, RNF182, RNF32, RNF38, ROPN1L, RORA, RP2, RPAP3, RPGR, RPRD2, RPS6KA5, RPS6KA6, RRAGD, RRAS2, RREB1, RSAD2, RSBN1, RSPH1, RSPH14, RSPH4A, RSPH9, RSPRY1, RSRP1, RUNDC1, RUVBL1, RUVBL2, RYK, SALL1, SALL3, SAP30, SATB1, SAV1, SAXO2, SAXO4, SAXO6, SCLT1, SCRN2, SDC2, SDK2, SENP6, SENP7, SERBP1, SERPING1, SETD1B, SETD2, SETD4, SETDB1, SF1, SF3A1, SFPQ, SFRP4, SGMS2, SHPRH, SHROOM3, SIN3A, SIPA1L1, SIRAL2, SKAP2, SKP2, SLAIN2, SLC12A7, SLC15A2, SLC16A9, SLC22A4, SLC25A17, SLC25A53, SLC26A3, SLC2A12, SLC30A5, SLC35A2, SLC35D1, SLC38A6, SLC40A1, SLC41A1, SLC44A1, SLC46A1, SLF1, SMAD2, SMAD5, SMARCA5, SMC1A, SMC3, SMC6, SMG7, SMOC1, SMPDL3A, SNAPC1, SNCAIP, SNRNP200, SOCS2, SORBS1, SORBS2, SOX1, SOX11, SOX2, SOX4, SOX5, SOX6, SOX9, SP100, SP4, SP8, SPA17, SPAG1, SPAG16, SPAG17, SPAG6, SPAG8, SPATA17, SPATA18, SPATA33, SPATA6, SPATA7, SPATS2L, SPDL1, SPEF1, SPEF2, SPEN, SPICE1, SPIN4, SPPL2A, SPTAN1, SREK1, SREK1IP1, SRGAP3, SRI, SRSF1, SRSF5, SRSF7, SS18, SSBP2, SSBP3, SSBP4, SSRP1, ST3GAL6, ST8SIA1, ST8SIA2, STAG2, STAMBPL1, STK11IP, STK26, STK33, STK35, STOML3, STON2, STOX1, STRBP, STX17, STXBP4, STYXL1, SULF1, SUN1, SVIL, SYNC, SYNE1, SYNE2, SYNPO2, TACC2, TADA1, TAF1, TAF1A, TAF1B, TAF1C, TASOR, TBC1D32, TBL1X, TBL1XR1, TCF7L1, TCF7L2, TCTN1, TCTN3, TDRD3, TEAD1, TEKT1, TEKT3, TENM3, TENT5C, TET2, TEX26, TEX9, TFPI, TGFBR3, TGIF1, THADA, THNSL2, THOC2, TIA1, TIAM1, TIAM2, TMED4, TMEM106C, TMEM107, TMEM108, TMEM120B, TMEM123, TMEM138, TMEM158, TMEM17, TMEM209, TMEM216, TMEM218, TMEM231, TMEM232, TMEM237, TMEM243, TMEM248, TMEM47, TMEM64, TMEM68, TMEM80, TNFRSF11B, TNFRSF19, TNFSF4, TNRC18, TNRC6A, TNRC6B, TOB1, TOB2, TOGARAM2, TOM1L1, TOP2B, TPM1, TPPP3, TPST2, TRA2A, TRAK1, TRDMT1, TRDN, TRIL, TRIM37, TRIM45, TRIM56, TRIP11, TRIP13, TRIP6, TRIT1, TRPS1, TRRAP, TSGA10, TSLIG3B, TSNAXIP1, TSPAN2, TSPAN6, TSPOAP1, TTC12, TTC14, TTC21A, TTC23L, TTC28, TTC29, TTC32, TTC5, TTC8, TTF1, TTLL1, TTLL5, TTLL9, TTN, TUSC3, TUT4, TVP23B, TXLNB, TXLNG, TXNIP, UBL3, UBN2, UBXN10, UBXN7, ULK4, UNC119B, UNC50, URB1, USP2, USP21, USP34, USP40, USP43, UTP25, UTY, UVSSA, VANGL1, VANGL2, VCAN, VEZF1, VGLL4, VIM, VWA3B, WARS2, WDR13, WDR19, WDR27, WDR35, WDR37, WDR38, WDR54, WDR73, WDR90, WDSUB1, WFDC3, WIPF3, WLS, WRAP53, WSB1, WWC1, WWC2, WWOX, XPC, XPNPEP3, XPR1, YAE1, YAP1, YEATS4, YLPM1, ZBBX, ZBTB10, ZBTB18, ZBTB20, ZBTB26, ZC2HC1C, ZC3H12C, ZC3H14, ZC3H6, ZC3HAV1L, ZCCHC14, ZCCHC18, ZDHHC2, ZDHHC23, ZFHX4, ZFP62, ZFPM2, ZFR, ZFX, ZFYVE16, ZHX2, ZKSCAN7, ZKSCAN8, ZMAT1, ZMYM3, ZMYND10, ZMYND12, ZNRF3, ZSCAN18
Column: mmc4.xlsx-Common_and_specific_genes-Human_and_mouse_genes_fold_change_2
Caption: and hippo pathways, cell division, and transcription (Figure 1E and Tables S1, S2, and **S3**)  Table S3. Analyses and Lists of Genes Commonly Expressed in the Human and Mouse EZ, Related To Figure 1

Genes (635): AASS, ABCA13, ABCA5, ACKR4, ACOT8, ACSS3, ACTMAP, ACTR3C, ACYP1, ADD2, ADK, ADNP, ADRA1A, AGBL2, AHI1, AIM2, AK1, AK9, AKR7A2, AKT3, ALG13, AMDHD1, AMMECR1, AMT, ANAPC16, ANKFN1, ANKRA2, ANKRD45, ANKS1A, AP1S2, APCDD1, ARHGAP6, ARMC2, ASTN2, ASXL1, ASXL3, ATG9B, ATP4B, AXDND1, B3GAT2, B3GNT5, BCCIP, BCHE, BCL11A, BCO2, BEST4, BICRAL, BMP7, BMPR1B, BRD3OS, BTC, C11orf16, C11orf58, C11orf71, C11orf87, C11orf97, C12orf75, C16orf46, C1GALT1C1L, C1orf226, C1orf87, C22orf15, C22orf23, C2orf68, C2orf81, C5, C6orf118, C6orf52, C7orf57, C8orf34, C8orf48, C9orf72, CA3, CABCOCO1, CACNB4, CADPS2, CAPS, CATSPERD, CCDC110, CCDC121, CCDC136, CCDC148, CCDC170, CCDC171, CCDC177, CCDC191, CCDC33, CCDC60, CCDC69, CCDC78, CCDC85C, CCN2, CCNA1, CD24, CD99, CDH1, CDKL3, CECR2, CEP19, CEP76, CFAP100, CFAP107, CFAP20DC, CFAP276, CFAP298, CFAP299, CFAP300, CFAP418, CFAP43, CFAP44, CFAP47, CFAP58, CFAP74, CFAP90, CFAP95, CFAP96, CHD6, CHEK1, CHORDC1, CHRDL1, CHST15, CHST9, CIBAR1, CILP, CIMIP1, CIMIP2A, CIT, CLBA1, CLGN, CLHC1, CLIC6, CLN5, CNTN3, COG2, COL16A1, COL21A1, COL22A1, COL28A1, COL4A6, COLQ, COQ7, CPLANE1, CPNE4, CPVL, CREB3L4, CREBL2, CSGALNACT1, CSRNP3, CTTNBP2, CUBN, CXCL5, CYP2U1, CYS1, DAPK1, DCAF10, DCAF16, DCDC2, DCK, DCT, DENND1A, DHFR2, DHRS1, DIPK2A, DIRAS3, DLEC1, DNAAF3, DNAAF6, DNAH10, DNAH7, DNAI1, DNAI2, DNAI7, DPCD, DPP10, DRC11, DRC3, DRC7, DTHD1, DTX3, DYNLT1, DZANK1, ECHDC2, ECM2, ECRG4, EEF1AKMT1, EFNA5, EHF, EID2B, EID3, EIF4E3, ELF3, ELL3, EML6, ENOSF1, ENPEP, EPC2, EPCIP, EPHX2, ERBB4, ERCC4, EXOC3, EXOC5, EXPH5, EYA4, F2RL1, FABP6, FAIM, FAM174A, FAM181B, FAM219B, FAM81B, FBLN5, FBN2, FBXL13, FBXL14, FBXL7, FBXO46, FHOD3, FLRT3, FMO3, FOXO6, FOXP2, FRY, FRZB, FSD1L, GALNS, GALNT3, GBP5, GLI3, GMPR, GNG4, GOLGA2, GON7, GOPC, GPATCH2, GPLD1, GPR39, GRAMD2A, GRAMD4, GRIK1, GRIN2A, GRTP1, GTF2H3, GXYLT2, GYG2, HAS2, HAUS5, HERC5, HEY2, HFM1, HGF, HMG20B, HNF4G, HNMT, HNRNPA2B1, HNRNPD, HOATZ, HOXA1, HOXB6, HRK, HSCB, HSD17B8, HSPA1L, ICA1L, IFT70A, IFTAP, IGF2BP3, IGSF9B, IL20RA, IL27RA, IL5RA, INHBA, IQCH, IQCK, IRX1, JAKMIP2, JCAD, JHY, KATNAL1, KATNIP, KCNA5, KCNJ13, KCNJ4, KCNMA1, KCNN2, KCNT2, KCTD16, KIAA0232, KIAA0319, KIAA1671, KIAA1958, KIF15, KIF4A, KITLG, KLHDC8A, KLHDC9, KLHL34, KMT5B, LAMA1, LAYN, LEAP2, LEF1, LGR6, LHX8, LIAT1, LIX1, LMCD1, LMLN, LMO2, LMO3, LOX, LRP1B, LRRC2, LRRC37A2, LRRC37A3, LRRC43, LRRC7, LRRC71, LRRN1, LRTOMT, LSM5, LTBP1, LYPD1, LYPD6, MAL2, MAML2, MAML3, MAN1A1, MAP3K19, MAP6, MAP7D3, MAP9, MATCAP2, MBP, MCAM, MEGF10, METTL16, MFHAS1, MGARP, MKX, MLIP, MMRN1, MOSPD1, MPL, MPLKIP, MRAP, MRC2, MRI1, MRNIP, MRPL39, MRPS25, MRPS33, MST1, MTARC2, MUC20, MYH10, MYLK3, MYO15B, MYO5C, MYORG, MZF1, NAALAD2, NCALD, NDFIP2, NDNF, NHS, NKD1, NLGN1, NPHP3, NRK, NSUN6, NSUN7, NTN4, NTS, NUDT12, NUP62CL, OLFML2A, OR2H1, OSCP1, OXTR, P3H2, PABIR3, PAGR1, PCDH10, PCGF2, PDCD2, PDCD7, PDE3A, PDIA5, PERP, PGR, PHACTR1, PHGDH, PHLDB2, PIERCE1, PIERCE2, PIGL, PIGV, PIWIL4, PLA2G4A, POT1, POU2AF3, PPARGC1A, PPL, PPM1J, PPP1R26, PPP4R3A, PPP4R3B, PRIMPOL, PRRT2, PRTFDC1, PRUNE1, PSENEN, PTGDR, PTGER2, PTPN3, PURG, PUS7L, QKI, QNG1, RAB11FIP1, RADIL, RADX, RASSF10, RAVER2, RBKS, RBM15, RBM4, RBM43, RBM4B, RCAN3, REM2, RERG, RFTN2, RGS22, RGS5, RIPK4, RIPOR3, RIT1, RLN2, RNF149, RNF43, ROBO1, ROR2, RPE65, RPGRIP1L, RPP38, RPS29, RSBN1L, RSPH3, RUFY3, RWDD4, S1PR3, SALL2, SAMTOR, SAP30BP, SCN1A, SCN9A, SCUBE2, SDHAF3, SDK1, SEMA3A, SERPINI2, SERTAD4, SETBP1, SETD6, SF3B4, SH3PXD2B, SHANK2, SINHCAF, SIX3, SKIDA1, SLC16A5, SLC18B1, SLC25A14, SLC26A7, SLC27A6, SLC28A3, SLC35E2B, SLC36A4, SLC44A5, SLC47A2, SLC51B, SLC6A16, SLC7A11, SLC9C2, SLIT2, SMIM19, SMKR1, SNTB1, SNTN, SOWAHA, SOX3, SPACA9, SPATA4, SPATA6L, SPATS1, SPDYE1, SPMIP6, SSPN, ST6GALNAC2, ST8SIA4, STPG1, SULT1C4, SUPT7L, SYT16, SYT17, TASP1, TBC1D4, TC2N, TCEA3, TDRP, TENT4B, THAP2, THAP6, THRB, TIGD1, TIGD7, TLCD1, TMEFF2, TMEM163, TMEM187, TMEM200C, TMEM254, TMEM35B, TMEM63A, TMEM67, TMEM74, TMF1, TNFRSF10B, TOGARAM1, TOX2, TP53AIP1, TP53INP1, TPBG, TRAF5, TRIM13, TRIM29, TRIM4, TRMT10A, TRMT5, TRMT9B, TRPC5OS, TRPC6, TSHZ3, TSTD1, TTC17, TTC6, TUBA4B, TUBD1, TYW2, UBA5, UBE3D, UBR5, UFC1, UGT2B4, USF3, USP51, USP53, VEPH1, VPS53, VSIG10, WDR17, WDR49, WDR86, WDR93, WEE1, WFS1, WNT16, WT1, XKR4, ZBED8, ZBTB7C, ZC3H12B, ZC3H12D, ZC3HAV1, ZCCHC9, ZDHHC14, ZFP41, ZFP64, ZIC2, ZNF117, ZNF12, ZNF148, ZNF17, ZNF175, ZNF184, ZNF207, ZNF214, ZNF217, ZNF23, ZNF230, ZNF236, ZNF254, ZNF260, ZNF264, ZNF273, ZNF280C, ZNF292, ZNF3, ZNF302, ZNF395, ZNF396, ZNF398, ZNF404, ZNF432, ZNF44, ZNF462, ZNF471, ZNF487, ZNF500, ZNF514, ZNF516, ZNF548, ZNF561, ZNF587B, ZNF594, ZNF599, ZNF606, ZNF627, ZNF658, ZNF671, ZNF70, ZNF709, ZNF711, ZNF75D, ZNF764, ZNF770, ZNF776, ZNF827, ZNF846, ZNF862, ZNF875, ZRANB2, ZXDC
Column: mmc4.xlsx-Common_and_specific_genes-Human_genes_only_fold_change_2
Caption: and hippo pathways, cell division, and transcription (Figure 1E and Tables S1, S2, and **S3**)  Table S3. Analyses and Lists of Genes Commonly Expressed in the Human and Mouse EZ, Related To Figure 1

Genes (121): AHCTF1, ARX, ATF1, BACH2, BCL10, BCOR, BPTF, CENPF, CITED2, CREBBP, CREBRF, CREBZF, CRY1, CTNNB1, DDX20, E2F5, E2F7, EP300, FOXA1, FOXJ1, GABPA, GLIS3, GPBP1, HDGF, HES1, HMGB2, HOXA2, HOXA3, HOXB3, ID4, IKZF2, IKZF4, IRF2, IRF6, KAT6A, KCTD1, KDM3A, KDM5C, KLF5, MDFIC, MED1, MED13L, MED14, MED17, MED25, MED30, MED31, MEIS2, MLXIP, MSX1, MTA1, MTA3, MTF1, MYB, NCOA3, NFATC1, NFATC2, NFIA, NFIB, NFIX, NFXL1, NFYB, NOTCH1, NR1D2, NR2C1, NR2C2, NR2F1, NR2F2, NR4A3, NRF1, PAX6, PAXBP1, PBX1, PER2, PHF21A, PIAS1, POU2F1, POU3F2, PRDM5, PSIP1, PTPN14, PURB, REST, RFX2, RFX3, RFX4, RIOX2, RORA, RREB1, RUNX1, SALL1, SALL3, SATB1, SIN3A, SMAD2, SMAD5, SOX11, SOX2, SOX4, SOX5, SOX6, SOX9, SP4, SPEN, TAF1, TAF1B, TBL1X, TCF7L1, TCF7L2, TEAD1, TRPS1, TRRAP, UBN2, YAP1, ZFP3, ZFPM2, ZFX, ZHX2, ZKSCAN7, ZKSCAN8, ZSCAN18
Column: mmc4.xlsx-Transcription_related-Common_in_Mouse_Human
Caption: and hippo pathways, cell division, and transcription (Figure 1E and Tables S1, S2, and **S3**)  Table S3. Analyses and Lists of Genes Commonly Expressed in the Human and Mouse EZ, Related To Figure 1

Genes (127): ACTL6A, AEBP2, AJUBA, AKNA, ANKRA2, ARID1B, ASXL1, ASXL2, ATF7IP, BCL11A, BTAF1, CDK7, CDYL, CHD6, CIRSR, CREB3L4, CREBL2, CSRNP3, CTBP2, DDX17, DNTTIP1, EHF, ELF3, ERBB4, ERCC1, ERCC4, FOXO6, FOXP2, FUBP1, GABPB1, GABPB2, GLI3, GTF2A1L, GTF2H3, HEY2, HNF4G, HOXA9, HOXB6, HSBP1, JADE1, KDM5B, KMT2A, KMT2E, LEF1, LMCD1, LMO2, MAK, MAML2, MAML3, MKX, MLIP, MYCBP, MYEF2, MZF1, NPAT, PATZ1, PAWR, PCGF2, PCMTD2, PDCD6, PGR, PHTF1, POU2AF1, PPARGC1A, PSMC3IP, RBM15, RFXAP, SALL2, SAP30, SF1, SFPQ, SIX3, SOX1, SOX3, SP100, SS18, STAG2, SUPT7L, TADA1, TBL1XR1, TDRD3, TGIF1, THRB, TMF1, TOB1, TOX2, TRIP11, TRIP13, USP21, WT1, WWC1, WWOX, YEATS4, YLPM1, ZBTB18, ZBTB20, ZBTB26, ZIC2, ZNF117, ZNF12, ZNF148, ZNF175, ZNF207, ZNF217, ZNF23, ZNF260, ZNF280C, ZNF280D, ZNF292, ZNF302, ZNF396, ZNF432, ZNF471, ZNF500, ZNF514, ZNF516, ZNF548, ZNF561, ZNF587B, ZNF606, ZNF658, ZNF671, ZNF711, ZNF75D, ZNF770, ZRANB2, ZXDC
Column: mmc4.xlsx-Transcription_related-Human_only
Caption: and hippo pathways, cell division, and transcription (Figure 1E and Tables S1, S2, and **S3**)  Table S3. Analyses and Lists of Genes Commonly Expressed in the Human and Mouse EZ, Related To Figure 1

Genes (397): AATF, ACD, AFF1, AFF3, APBB2, ARID2, ARNT, ASCL1, ATF2, ATF3, ATF4, ATF5, ATF6, ATF6B, BATF, BATF3, BBS7, BCAS3, BCL6, BDP1, BHLHE40, BMAL1, BRD7, CALCOCO1, CBFA2T3, CBX5, CDK9, CEBPA, CEBPB, CEBPD, CEBPG, CHCHD2, CHD4, CLOCK, CPNE3, CREB1, CREB3, CREB3L1, CREB3L2, CREB5, CREM, CRY2, CTCF, CXXC5, DBP, DCP1A, DDX1, DDX3X, DDX5, DHX33, DMAP1, DMBX1, DMRT2, DMRTB1, DNAJA3, DNMT1, DOT1L, DRAP1, E2F1, E2F2, E2F3, E2F6, E2F8, E4F1, EBF4, ECSIT, EEF1D, ELF1, ELF2, ELK3, ELK4, ELP2, ELP4, ERCC3, ESR1, ESR2, ETV3, ETV4, ETV6, FEV, FLI1, FLNA, FOXF1, FOXK1, FOXK2, FOXM1, FOXN2, FOXN4, FOXO1, FOXO3, FOXO4, FOXP1, GATA2, GATA3, GATAD1, GATAD2B, GLI2, GLIS2, GLMP, GMEB1, GTF2A1, GTF2E1, GTF2F1, GTF2F2, GTF2H4, GTF2IRD1, GTF3A, HAND1, HCLS1, HDAC1, HDAC2, HDAC3, HDAC4, HDAC8, HDAC9, HIF1A, HINFP, HIPK2, HIVEP2, HIVEP3, HLF, HMGB1, HNRNPAB, HNRNPK, HOMEZ, HOXA5, HOXA7, HOXB2, HOXC5, HOXC6, HOXD3, HOXD4, HOXD8, HSF1, HSPA8, IFRD1, IFT172, IGHMBP2, IKZF1, IKZF5, INSM1, IRF1, IRF2BP1, IRF3, IRF8, IRF9, JUN, JUND, KAT2A, KAT2B, KAT5, KAT6B, KAT7, KAT8, KDM1A, KEAP1, KLF1, KLF12, KLF15, KLF2, KLF4, KLF6, LCOR, LDB1, LDB2, LPIN1, LPXN, LYL1, MAFF, MAFG, MAPK1, MAX, MAZ, MECOM, MECP2, MED10, MED12, MED13, MED15, MED16, MED19, MED21, MED22, MED24, MED4, MED6, MED7, MED8, MED9, MEF2A, MEIS1, MGA, MITF, MLX, MRTFB, MTDH, MXD4, MYBBP1A, MYC, MYCN, MYT1, NAB1, NAB2, NACC2, NCOA2, NCOR1, NCOR2, NFAT5, NFATC3, NFE2, NFIC, NFIL3, NFKB1, NFKB2, NFKBIZ, NFYA, NFYC, NIF3L1, NKX2-6, NKX6-1, NOC2L, NPAS3, NPAS4, NPM1, NR1D1, NR1H2, NR1H3, NR2F6, NR3C1, NR4A1, NR4A2, NR5A1, NRIP1, NSD1, OGT, PA2G4, PARP1, PAX1, PAX9, PBX2, PBX4, PCGF6, PCNA, PER1, PHF12, PIAS2, PIK3R1, PIK3R2, PIR, PKNOX1, PKNOX2, PLAGL1, PLAGL2, PLSCR1, POU3F3, POU6F1, PPARD, PPP1R13L, PPRC1, PRDM15, PRDM16, PRKDC, PROX1, PSMD10, PSMD9, PURA, PYHIN1, RAD54L2, RAI1, RARA, RB1, RBFOX2, RBL1, RBPJ, RELA, RERE, RFX1, RFX7, RFXANK, RNF141, RORC, RUNX1T1, RUNX2, RUVBL1, RUVBL2, RXRA, RXRG, SCAND1, SIRT1, SIRT2, SIX4, SKI, SMAD1, SMAD3, SMAD4, SMAD6, SMARCA4, SND1, SORBS3, SOX21, SP1, SP2, SP3, SPOP, SQSTM1, SREBF1, SREBF2, SRF, ST18, STAT1, STAT2, STAT3, STAT5B, STAT6, STK36, STRN3, SUFU, TADA2A, TAF10, TAF11, TAF12, TAF2, TAF4, TAF4B, TAF5, TAF6, TAL1, TBP, TBX15, TCERG1, TCF12, TCF25, TCF3, TDG, TEAD4, TEF, TFAM, TFCP2L1, TFDP1, TFDP2, TFEB, THRA, THRAP3, TLE4, TP53, TRIB2, TRIM11, TRIM28, TSC22D1, TSC22D3, UBE2I, UBN1, UBP1, USF1, USF2, USP7, UXT, VDR, WWP2, XBP1, YBX1, YY1, ZBTB14, ZBTB21, ZBTB24, ZBTB25, ZBTB38, ZBTB46, ZBTB7A, ZC3H8, ZEB1, ZFP1, ZFP14, ZFP28, ZFP82, ZGPAT, ZHX1, ZHX3, ZIK1, ZKSCAN1, ZKSCAN3, ZKSCAN4, ZKSCAN5, ZMYM5, ZMYND8, ZNF148, ZNF18, ZNF219, ZNF250, ZNF260, ZNF445, ZNF496, ZSCAN12, ZSCAN21, ZSCAN22, ZSCAN26, ZXDB
Column: mmc4.xlsx-Transcription_related-Mouse_only
Caption: and hippo pathways, cell division, and transcription (Figure 1E and Tables S1, S2, and **S3**)  Table S3. Analyses and Lists of Genes Commonly Expressed in the Human and Mouse EZ, Related To Figure 1

Paper: PMC6524006 (part 1 of 2)
